Paper: PMC4459712
Source: Rummagene, which extracts columns of genes from supplementary tables. Genes are given as human symbols even where the study used another organism, and not in the table's order.

Column: mmc4.xlsx-Table_S3-Table_S3_Upregulated_Genes_in_hPGCs_with_Promoter_Demethylation_Related_to_Figure_5
Caption: total, which displayed promoter demethylation, were upregulated in hPGCs over ESCs (Figure 5C and **Table S3**)  Table S3. A List of Methylation-Sensitive hPGC Genes, Related to Figure 5Upregulated genes in hPGCs with promoter demethylation in comparison to conventional ESCs
Genes (264): MOK, PCLO, TEX13B, RNASE1, GDPD4, DDX4, GPRASP1, NAP1L5, KCNV2, MEIOB, TRIM60, TANC1, GIP, H1-1, GTSF1, COX8C, TENM1, DNAJA4, ZNF248, P2RY11, PRODH, PHETA2, UBXN8, SHE, A2M, OLFML1, GPNMB, IL1B, ZNF727, SLC23A2, ZNF492, CTSF, SYTL4, TRIM58, ABTB1, FAM124B, PTPN3, H2AC1, EIF3F, BRDT, PSORS1C2, NOS3, BIN2, DQX1, GCNT1, USP6, LDLRAP1, UMODL1, LAGE3, MAGEH1, SMYD3, CLEC4D, CD1D, DDX43, ZNF300, AQP1, ADAD1, TLDC2, S100A13, LGALS1, SSUH2, NAA11, CAPN3, SH3BGR, SYCE1, RTL9, LPIN1, S100Z, RPL36A, RAB3GAP1, DMD, TBC1D25, PHF7, MVP, DPF3, TEX11, ZNF578, NANOS3, LYVE1, DGAT2, C1QC, TANC2, ZNF99, C1GALT1C1, ERVW-1, NLRP4, ACE, CSF1R, MAGEB2, CATSPERT, RPS15A, ZNF528, PIWIL1, SAP25, POMZP3, TJP3, RPL39, SOAT2, GPSM3, ZNF572, CCDC144A, LRIF1, ELF3, ABCC2, PEG3, GPX2, RPA4, HORMAD1, ELMO1, ZNF667, ATP6V1B1, FSCN3, TDRD12, MAP1LC3A, ACTG2, SUSD2, MAGEC1, PIWIL2, LRRC61, ASIC3, HMOX2, ZNF662, FOXR1, ZNF728, CYP2D6, TM4SF19, NLRP7, SPATA22, SPESP1, DCAF4L2, CEACAM6, GLIPR2, EZHIP, IGF1, GABRA3, SDR42E1, TLR8, FAM9C, LUZP4, DCAF4L1, CASP8, GDPD5, PNLDC1, MAGEA4, DAPP1, CASP10, CD72, KHDC3L, PRSS21, TMC1, KRABD1, DPEP3, KLHL15, NAPSA, NGEF, ZNF729, IL22RA1, CPEB1, CAMP, MAEL, FGD3, C5orf58, NBPF9, DPPA3, CDH5, GSTZ1, CAPN13, HCAR1, HDGFL1, ZXDA, PXDNL, NPFF, OR3A2, ST6GALNAC1, PKD1L1, TDRD5, COX6A1, DAZL, ZNF736, DPPA5, ADTRP, HYAL4, SLC2A14, OOEP, ZNF454, ZNF257, FCGR2A, TYROBP, KIF25, IFI16, ZNF208, TDRD9, E4F1, SPDYC, RPGRIP1, IFT88, MIIP, ZNF560, LDHD, DPYS, PQBP1, PROX2, A4GALT, LAPTM5, DNAAF4, MAGEB1, PABIR3, CLTRN, SLC28A3, ZNF502, RGS10, GDPD3, PDCL2, STARD8, RNF214, CYP2E1, IGSF5, APOC1, ZNF732, RPS18, ZNF540, TCL1A, ATG9B, ZIM2, RNF17, ALPG, DDX53, IK, FILIP1, ZNF726, ADAM32, C5orf63, CD53, ZNF75D, CLN3, ZNF98, TRPV2, ZNF534, GAS6, SLC66A2, HHEX, LIM2, ITGAX, SOX15, SIRAL2, SOHLH2, KCNH2, H2BC1, TOR3A, SMARCA2, REM1, BBS5, COQ6, ANKRD2, AWAT2, TPTE, BAG3, ATP6V1E2, CAT, RPL37A, PRPH2, CEACAM1, CENATAC, BIN1
